Paper: PMC11380666
Source: Rummagene, which extracts columns of genes from supplementary tables. Genes are given as human symbols even where the study used another organism, and not in the table's order.

Column: 41467_2024_52262_MOESM16_ESM.xlsx-Supplementary_Data_13-Unnamed_1; 41467_2024_52262_MOESM22_ESM.xlsx-Figure_6a-Figure_6a
Genes (420): LGALS3BP, TKT, GPX3, FCGR3A, AMBP, CALR, APOC2, GPI, NCAM1, CHI3L1, HRG, GSTO1, FCN2, TTN, FITM1, LIMS1, IGFALS, TUBB, POTEE, HSPG2, CA1, PRG4, CFHR2, CPN2, KRT77, HSP90B1, ACTB, UNC79, ADAMTSL4, SPTB, TXN, ARPC3, CCR7, DBH, LAMC1, F5, FGL1, APCS, CFB, TASOR, CORO1A, HSPA5, PRSS12, DES, CA2, CETP, C2, RAB1B, FERMT3, INTS4, SERPINA6, ST3GAL6, CNDP1, PROS1, GALE, ATRN, ASH1L, FUCA1, TTR, TUBB1, DSG2, PDIA6, ORM1, PPIA, ACTR3, CCDC110, HBG1, LCP1, ATP5F1A, MED30, ILK, PROC, ABCA3, CFHR1, C7, APOF, TPM4, OGN, ITIH2, ADIPOQ, SLC4A1, ALDOC, IGLL5, C8G, APOC3, GSN, LYVE1, A2M, GPLD1, DPP4, FBLN1, RSU1, VTN, ABRACL, PFN1, FGA, CAPZB, TICAM1, TNXB, FGG, ITIH4, RAB10, FLNA, FLNC, PPBP, FGB, HBD, PLEK, PROCR, DDX55, SDK2, OR52B4, KRT2, CALML5, APOM, LRRC8B, CNN2, CCT2, CELSR3, ERCC6, PANX2, PCYOX1, SAA4, PDIA3, IGFBP3, APOA5, DSP, CKM, LPA, ACTR8, HSPB1, TAGLN2, MMRN1, THBS1, ATP11B, RARRES2, SERPINA7, SERPING1, GDI2, LRG1, CRTAC1, AHSG, S100A9, GGH, AFM, PI16, TUBA1B, PRDX5, ANXA6, MASP1, F13B, PLXDC2, C1S, SRGN, PADI1, VWF, PEAK3, ORM2, LOC102724971, APOE, JUP, ARHGAP15, F9, KRT5, SMARCAL1, TF, AZGP1, F11, LDHB, F13A1, RTTN, SELENBP1, BTD, SAP18, LYZ, LUM, ANKRD66, CP, PLXNA4, C1QB, CDH5, TRIM7, FAH, MYT1, ICAM1, APOC4, ITIH3, PARPBP, GAPDH, PRDX6, NUDT12, APOA2, KRT1, IGF2, SERPINC1, AMACR, PLEC, POSTN, HIVEP1, CFHR4, SAA1, CD14, APOA1, KNG1, YWHAZ, PTGDS, SERPIND1, STOM, COMP, MBL2, RUNDC3A, CSF1R, SP100, MASP2, SFTPB, LBP, ITGA2B, APOB, SHBG, LTF, C4BPA, KRT9, HLA-A, HP, ACTBL2, KIAA1958, PCNX2, SERPINA4, ALB, GP1BB, C4B_2, SAA2, FETUB, SPARC, HBA2, RAB27B, PPP1R15A, SSC5D, CFH, CPB2, VASP, GIGYF1, PKM, C4BPB, EZR, PLEKHM1, FCGBP, ICAM2, APMAP, MSN, AGT, LDHA, SERPINF1, YWHAE, FRMPD1, GP1BA, SERPINF2, SCIN, MBNL1, ADAMTS13, QSOX1, TFPI, APOA4, CHL1, BST1, PARK7, LCAT, TLN1, TGFBI, ANPEP, PCSK9, ENO2, PROZ, SERPINA5, PIGR, TPI1, CLU, ZYX, VNN1, COL6A3, MAN1A1, SERPINA10, PNP, CFP, TUBA4A, PRTN3, BLMH, ITIH1, FN1, BLVRB, AUNIP, TAFAZZIN, VCAM1, RBP4, RAP1B, TMSB4X, PGLYRP2, CFHR5, PDLIM1, F2, PON3, BCHE, SLC6A2, OAF, SMC4, C8B, EFEMP1, HSPA8, PZP, CFD, ALDOA, VCL, APOD, F7, COLEC11, KRT14, SLC2A1, C4A, SERPINA3, PSMF1, FBLN5, CCDC126, JMJD1C, CAVIN2, C8A, C1RL, APOH, C5, CLIC1, YWHAB, ACTA1, S100A4, TELO2, IGLL1, HBB, PLTP, B2M, PCOLCE, ACTN1, C6, SELENOP, F10, C3, CDH13, CLEC3B, ECM1, ITGB3, CDC42, CFI, AP3S1, WDR1, CFL1, CAT, PARVB, MINPP1, LOC102723407, SPP2, F12, C1QC, IGF1, YWHAG, APOC1, LAMP2, HABP2, DOCK7, C9, IL1RAP, GC, LGALSL, CRP, S100A8, PF4, HPX, URB1, CAMP, HGFAC, CD44, PTPN13, PRDX1, HPR, VASN, PRDX2, SAXO4, PON1, NEURL4, MYH9, PF4V1, CTSD, SH3BGRL3, SERPINB1, USP5, CST3, ENO1, CAP1, SERPINA1, C1QA, A1BG, FCN3, JCHAIN, C1R, PGK1, MST1, CD5L, APOL1, LGALS1, PRAMEF12, PLG, CPN1, ACTG1, KRT10, MYL6, MYL9, PEPD, PNPLA7, KRT6A, TTC3, SELL, TFRC, P4HB, KLKB1

Column: 41467_2024_52262_MOESM22_ESM.xlsx-Figure_6c-Figure_6c
Genes (10): LDHB, GAPDH, TPI1, LDHA, PKM, MINPP1, PRDX5, ENO1, PRDX2, GPI
